Paper: PMC10011543 (part 1 of 3)
Gene lists read by software from the paper's tables and supplementary files (Rummagene). Names were converted to human gene symbols, whatever the organism studied; row order is not kept.

Column: 41419_2023_5707_MOESM4_ESM.xlsx-unique_InDel-VEP_Gene_Name
Caption: were shared by one or both CIC derivatives and parental cells (Fig. 7A, Supporting **Table**)  supportting table
Genes (781): A1BG, AAK1, ABCB6, ABCD2, ABCF2, ABLIM1, ACACB, ACAT1, ACP1, ACSL6, ACSS2, ACTN1, ACTN3, ACVR1, ADAM10, ADAM2, ADAM32, ADAMTS1, ADAMTS17, ADAP1, ADAR, ADGRE1, ADGRE2, ADK, AGMO, AHCTF1, AHDC1, AICDA, AKAP8L, AKR1E2, ALDH3B1, ALDH5A1, ALG9, ANGEL2, ANK3, ANKDD1A, ANKLE1, ANKMY2, ANKRD17, ANKRD36, ANKRD36B, ANKRD36C, ANO1, ANO10, ANXA10, AOC1, AP2A2, AP5Z1, API5, APTX, ARAP2, ARFGAP2, ARHGAP25, ARHGAP6, ARHGAP8, ARHGEF17, ARHGEF28, ARL13B, ARL14EP, ARL5A, ART5, ASAP1, ASB13, ASGR1, ASPM, ATAD3C, ATG16L1, ATG2B, ATOSA, ATP10D, ATP2A3, ATP2B3, ATP7A, ATXN7L1, AURKC, AZU1, B3GLCT, B4GALNT4, BAZ2A, BCAR3, BCL2L11, BCR, BDKRB2, BLOC1S6, BMP15, BMP8A, BOLL, BORCS5, BPTF, BRAF, BRCC3, BRD2, BRD7, BRD8, BRSK2, BSCL2, BUB1, C10orf95, C12orf57, C14orf180, C19orf53, C1QBP, C20orf96, C2CD3, C3orf38, C6orf89, CACNA2D3, CALCR, CALR, CAPN1, CAPN12, CAPZB, CASD1, CASP8, CATSPERT, CBS, CCDC15, CCDC73, CCL20, CCNE1, CCSER1, CD163L1, CD52, CDC20B, CDC25B, CDCP2, CDX2, CECR2, CELF4, CENPN, CEP104, CERKL, CETP, CFAP221, CFAP298, CFAP36, CFAP74, CFHR3, CHAF1B, CHD5, CHIT1, CHP1, CLCNKB, CLEC16A, CLEC1A, CLPS, CNOT10, CNRIP1, COG7, COL11A1, COL16A1, COL18A1, COL24A1, COL5A1, COP1, COPS6, COX11, COX6B1, COX7A2, CREB3L1, CRELD1, CRELD2, CRIM1, CRTC1, CRYM, CSAD, CTDSP1, CTDSP2, CTPS2, CXCR5, CYP2W1, CYP4F2, CYTIP, DAGLB, DAPK1, DAW1, DAXX, DCAF1, DCDC1, DCHS2, DDHD1, DDX1, DENND4C, DGLUCY, DIO2, DLEC1, DLG4, DMXL1, DNAAF5, DNAH5, DNAJC4, DNM3, DNTTIP2, DOCK1, DPP6, DPYD, DRC12, DSC1, DSP, DSTYK, DTNB, DTNBP1, DUOX1, DYNC1H1, DYNC1LI1, DYNC2LI1, EDAR, EEA1, EEF1A2, EEF2, EIF2AK4, EIF2S1, EIF3L, EIF4G2, ELF2, ELL2, EMC2, ENKUR, EP300, EPHB6, EPO, EPSTI1, ERCC2, ERICH3, ERICH6B, ESAM, EXOC3L2, EYS, F13A1, FAM110A, FAM149A, FAM177A1, FAM221A, FAM86B1, FAM9B, FANCA, FARSA, FBN1, FBN3, FBXL6, FBXW10B, FHAD1, FLT1, FLT3LG, FN1, FOXP1, FPGS, FRG1, FRK, FRMD4A, FRYL, FSIP2, FTSJ3, FXYD3, G3BP1, GADL1, GALNTL6, GARIN1A, GATA1, GATC, GIGYF2, GLIPR2, GLIS3, GLMN, GLOD4, GLRX5, GLYR1, GNAL, GNB3, GNG2, GNG7, GNS, GOLGA6L2, GOLGA8G, GOLGA8S, GOLIM4, GPC3, GPD2, GPR107, GPRIN2, GRAMD2B, GRHL1, GRIN2C, GRIN2D, GRIP2, GSR, GSTCD, GTF2A1, GUSB, HAGHL, HAUS6, HAUS8, HBS1L, HDAC10, HDAC4, HHLA1, HLA-A, HLA-DRB1, HLA-DRB5, HMCN2, HNF1B, HOMER2, HOOK3, HSD17B11, HSP90AA1, HSPA8, HSPBP1, HTATIP2, IFI30, IFNAR2, IKZF4, IL23R, IMPG1, INAFM1, INSIG2, INTS9, INTU, IPO11, IRF5, ISCU, ITGAX, ITPKB, ITSN1, ITSN2, JAKMIP3, JMY, KANK3, KASH5, KAZN, KCNG4, KCNH3, KCNMA1, KCNQ2, KCNU1, KCP, KDM2B, KDM4B, KDM4C, KDM5B, KIAA0040, KIAA1217, KIF13A, KIF16B, KIF19, KIF1B, KIR2DL3, KIR2DL4, KIRREL2, KLF7, KLHL2, KLHL3, KRABD4, KRTAP17-1, KRTAP5-5, KYAT1, LAP3, LBR, LDB3, LDHA, LGALS3, LGALS9B, LGI1, LIG1, LILRB4, LITAF, LMNB1, LMO4, LRCOL1, LRP1, LRRC14B, LRRC40, LRRFIP2, LSR, LSS, LURAP1L, LY6G5C, LYRM4, LZTR1, LZTS2, MACF1, MACROH2A2, MAD2L1BP, MAGEF1, MAN2A2, MAP1B, MAP3K4, MAP7, MAST4, MAU2, MBP, MCIDAS, MCOLN2, MCPH1, MCTP1, MECP2, MED13L, MED14, MEFV, METTL27, MFSD12, MICAL1, MKNK2, MMP20, MMUT, MN1, MPRIP, MRGPRX3, MROH5, MROH8, MRPL13, MRPL42, MSH3, MSRB3, MT1X, MTAP, MTCL2, MTFMT, MTHFSD, MUC12, MUC16, MUC3A, MUC4, MUC6, MXRA5, MYBPC1, MYH3, MYH7B, MYO15B, MYO18B, MYO1F, MYO1H, MYO7A, MYOM2, NAALAD2, NAB1, NADSYN1, NAE1, NAGPA, NAP1L1, NBPF20, NCAM1, NCKAP5, NCKAP5L, NCOR2, NDUFB1, NDUFS7, NDUFS8, NEFH, NF1, NFIC, NIPAL3, NME9, NOSTRIN, NPIPB6, NR2E1, NRP2, NRTN, NTM, NTNG1, NUP188, NUP54, NUP58, NUP93, NUTM2D, OBP2B, ODAM, ODF1, ODF2L, OFD1, OGA, OIT3, OPN1SW, OR2D2, OR4X1, OR51F1, OR52D1, OR52M1, OR8U1, P4HA3, PA2G4, PABPC3, PADI6, PALM2AKAP2, PARP12, PARP4, PCDH11X, PCDH17, PCDHGA10, PCK2, PCLO, PCSK5, PDE5A, PDE6B, PDGFC, PDLIM5, PDS5B, PDZRN3, PFDN4, PGR, PHKA1, PHLDB1, PID1, PIP4K2B, PITRM1, PKD1L2, PKHD1L1, PLA2G4C, PLB1, PLEKHA5, PLEKHG5, PLEKHG6, PLEKHM1, PNN, PNO1, POLI, POLR2A, POLRMT, POM121C, POU5F1, PPFIA2, PPIL4, PPM1L, PPP1R21, PRDM6, PRDM7, PREX2, PRKRIP1, PROC, PRORP, PRPF19, PSAP, PSMD3, PSPH, PTCHD3, PTEN, PTGES3L, PTGS1, PTPN4, PTPRM, PTPRT, PUM3, PVR, PWP2, RAB21, RAC2, RAD17, RAD21, RAF1, RAI1, RALGAPA1, RAP1A, RAPGEF4, RAPGEF5, RASA1, RASSF10, RBFOX1, RBFOX3, RBM43, RBM6, RC3H2, RCOR1, RDX, RECQL5, REEP5, RELL1, RFX1, RFXANK, RGS11, RHO, RHOT2, RIC1, RIT1, RNF207, RO60, RORC, RPL26L1, RPL4, RPL41, RPS12, RPS6KA5, RPTOR, RRBP1, RSPH14, RTKN2, RWDD4, SAC3D1, SAFB, SANBR, SCAMP5, SCD5, SCFD1, SCN4A, SDHD, SDK2, SEC22C, SEC24D, SEC63, SELENON, SEPTIN6, SEPTIN7, SERF1B, SERINC2, SERPINB6, SERPINE1, SETD2, SEZ6L, SFRP1, SGCG, SGSH, SHC2, SHC3, SHOC1, SLC11A2, SLC13A2, SLC13A3, SLC24A1, SLC25A25, SLC25A30, SLC29A4, SLC2A14, SLC36A4, SLC44A2, SLC5A11, SLC6A7, SLC8A2, SLCO4A1, SMAD5, SMAP2, SMG7, SMPD1, SMPDL3B, SMURF1, SMURF2, SNAP91, SNRPC, SORBS2, SPATA31D4, SPECC1, SPTAN1, SRA1, SRSF10, SRSF7, SSBP4, SSC4D, SSH2, SSMEM1, SSR1, SSUH2, ST8SIA1, STK11IP, STRIP1, STX8, SULT1A1, SYNPO2, SYPL1, TAFA4, TALDO1, TAP2, TARBP1, TASP1, TAX1BP1, TBC1D3, TBC1D8B, TBP, TBX15, TCF12, TDP1, TDRD12, TENM1, TERF2IP, TEX14, TF, THOC6, THSD1, THSD7B, THUMPD1, TICAM1, TIMM44, TINF2, TLE3, TLK1, TLN1, TMC2, TMEM121, TMEM132D, TMEM135, TMEM183A, TMEM184A, TMEM191C, TMEM63B, TMOD3, TMPRSS4, TMTC4, TNFAIP1, TNIK, TNN, TNNI1, TNRC6A, TOM1L1, TPK1, TPM1, TPMT, TPP1, TPTE2, TRAPPC8, TRIM14, TRIM48, TRIM64B, TRIO, TRPC1, TSC2, TSHR, TSLIG1, TSLIG3C, TSPAN15, TTBK1, TTC14, TTC39C, TTN, TTYH2, TUBGCP3, UBA6, UBE2A, UBE2D1, UBE2E3, UCHL3, UGDH, ULK2, ULK4, UNC5C, USF1, USH2A, USP11, USP39, VAV1, VAV2, VENTX, VIPAS39, VMAC, VPS13A, VPS13B, VPS35, VPS8, VPS9D1, VSTM1, VSX1, VSX2, WBP11, WDHD1, WDR37, XAGE3, XKR4, XPO7, YWHAE, ZAN, ZBTB40, ZC3HAV1, ZDHHC14, ZFAND4, ZFR2, ZIC2, ZMAT4, ZNF23, ZNF277, ZNF280C, ZNF383, ZNF410, ZNF493, ZNF516, ZNF529, ZNF559, ZNF618, ZNF676, ZNF717, ZNF737, ZNF74, ZNF746, ZNF766, ZNF780A, ZNF99, ZYX

Column: 41419_2023_5707_MOESM4_ESM.xlsx-unique_InDel-VEP_Ensembl_gene
Caption: were shared by one or both CIC derivatives and parental cells (Fig. 7A, Supporting **Table**)  supportting table
Genes (764): A1BG, ABCB6, ABCD2, ABCF2, ABLIM1, ACACB, ACAT1, ACP1, ACSL6, ACSS2, ACTN1, ACTN3, ACVR1, ADAM10, ADAM2, ADAM32, ADAMTS1, ADAMTS17, ADAP1, ADAR, ADGRE1, ADGRE2, ADK, AGMO, AHCTF1, AHDC1, AICDA, AKAP8L, AKR1E2, ALDH3B1, ALDH5A1, ANGEL2, ANK3, ANKDD1A, ANKLE1, ANKMY2, ANKRD17, ANKRD36, ANKRD36B, ANKRD36C, ANO1, ANO10, ANXA10, AOC1, AP2A2, AP5Z1, API5, APTX, ARAP2, ARFGAP2, ARHGAP25, ARHGAP6, ARHGAP8, ARHGEF17, ARHGEF28, ARL13B, ARL14EP, ARL5A, ART5, ASAP1, ASB13, ASGR1, ASPM, ATAD3C, ATG16L1, ATG2B, ATOSA, ATP10D, ATP2A3, ATP2B3, ATP7A, ATXN7L1, AURKC, AZU1, B3GLCT, B4GALNT4, BAZ2A, BCAR3, BCL2L11, BCR, BDKRB2, BLOC1S6, BMP15, BMP8A, BOLL, BORCS5, BPTF, BRAF, BRCC3, BRD2, BRD7, BRD8, BRSK2, BSCL2, BUB1, C10orf95, C12orf57, C14orf180, C19orf53, C1QBP, C20orf96, C2CD3, C3orf38, C6orf89, CACNA2D3, CALCR, CALR, CAPN1, CAPN12, CAPZB, CASD1, CASP8, CATSPERT, CBS, CCDC15, CCDC73, CCL20, CCNE1, CCSER1, CD163L1, CD52, CDC20B, CDC25B, CDCP2, CDX2, CECR2, CELF4, CENPN, CEP104, CERKL, CETP, CFAP221, CFAP298, CFAP36, CFAP74, CFHR3, CHAF1B, CHD5, CHIT1, CHP1, CLCNKB, CLEC16A, CLEC1A, CLPS, CNOT10, CNRIP1, COG7, COL11A1, COL16A1, COL18A1, COL24A1, COL5A1, COP1, COPS6, COX11, COX6B1, COX7A2, CREB3L1, CRELD1, CRELD2, CRIM1, CRTC1, CRYM, CSAD, CTDSP1, CTDSP2, CTPS2, CXCR5, CYP2W1, CYP4F2, CYTIP, DAGLB, DAPK1, DAW1, DAXX, DCAF1, DCDC1, DCHS2, DDHD1, DDX1, DENND4C, DGLUCY, DIO2, DLEC1, DLG4, DMXL1, DNAAF5, DNAH5, DNAJC4, DNM3, DNTTIP2, DOCK1, DPP6, DPYD, DRC12, DSC1, DSP, DSTYK, DTNB, DTNBP1, DUOX1, DYNC1H1, DYNC1LI1, DYNC2LI1, EDAR, EEA1, EEF1A2, EEF2, EIF2AK4, EIF2S1, EIF3L, EIF4G2, ELF2, ELL2, EMC2, ENKUR, EP300, EPHB6, EPO, EPSTI1, ERCC2, ERICH3, ERICH6B, ESAM, EYS, F13A1, FAM110A, FAM149A, FAM177A1, FAM221A, FAM86B1, FAM9B, FANCA, FARSA, FBN1, FBN3, FBXL6, FBXW10B, FLT1, FLT3LG, FN1, FOXP1, FPGS, FRG1, FRK, FRMD4A, FRYL, FSIP2, FTSJ3, FXYD3, G3BP1, GADL1, GALNTL6, GARIN1A, GATA1, GATC, GIGYF2, GLIPR2, GLIS3, GLMN, GLOD4, GLRX5, GLYR1, GNAL, GNB3, GNG2, GNG7, GNS, GOLGA6L2, GOLGA8G, GOLGA8S, GOLIM4, GPC3, GPD2, GPR107, GPRIN2, GRAMD2B, GRHL1, GRIN2C, GRIN2D, GRIP2, GSR, GSTCD, GTF2A1, GUSB, HAGHL, HAUS6, HAUS8, HBS1L, HDAC10, HDAC4, HHLA1, HLA-A, HLA-DRB1, HLA-DRB5, HOMER2, HOOK3, HSD17B11, HSP90AA1, HSPA8, HSPBP1, HTATIP2, IFI30, IFNAR2, IKZF4, IL23R, IMPG1, INAFM1, INSIG2, INTS9, INTU, IPO11, IRF5, ISCU, ITGAX, ITPKB, ITSN1, ITSN2, JAKMIP3, JMY, KANK3, KASH5, KAZN, KCNG4, KCNH3, KCNMA1, KCNQ2, KCNU1, KCP, KDM2B, KDM4B, KDM4C, KDM5B, KIAA0040, KIAA1217, KIF13A, KIF16B, KIF19, KIF1B, KIR2DL3, KIR2DL4, KIRREL2, KLF7, KLHL2, KLHL3, KRABD4, KRTAP17-1, KRTAP5-5, KYAT1, LAP3, LBR, LDB3, LDHA, LGALS3, LGALS9B, LGI1, LIG1, LILRB4, LITAF, LMNB1, LMO4, LOC400499, LRCOL1, LRP1, LRRC14B, LRRC40, LRRFIP2, LSR, LSS, LURAP1L, LY6G5C, LYRM4, LZTR1, LZTS2, MACF1, MACROH2A2, MAD2L1BP, MAGEF1, MAN2A2, MAP1B, MAP3K4, MAP7, MARS1, MAST4, MAU2, MCIDAS, MCOLN2, MCPH1, MCTP1, MECP2, MED13L, MED14, MEFV, METTL27, MFSD12, MICAL1, MKNK2, MMP20, MMUT, MN1, MPRIP, MRGPRX3, MROH8, MRPL13, MRPL42, MSH3, MSRB3, MT1X, MTAP, MTCL2, MTFMT, MTHFSD, MUC12, MUC16, MUC3A, MUC4, MUC6, MXRA5, MYBPC1, MYH3, MYH7B, MYO15B, MYO18B, MYO1F, MYO1H, MYO7A, MYOM2, NAALAD2, NAB1, NADSYN1, NAE1, NAGPA, NAP1L1, NCAM1, NCKAP5, NCKAP5L, NCOR2, NDUFB1, NDUFS7, NDUFS8, NEFH, NF1, NFIC, NIPAL3, NME9, NOSTRIN, NPIPB6, NR2E1, NRP2, NRTN, NTM, NTNG1, NUP188, NUP54, NUP58, NUP93, NUTM2D, OBP2B, ODAM, ODF1, ODF2L, OFD1, OGA, OIT3, OPN1SW, OR2D2, OR4X1, OR52D1, OR52M1, OR8U1, P4HA3, PA2G4, PABPC3, PARP12, PARP4, PCDH11X, PCDH17, PCDHGA10, PCK2, PCLO, PCSK5, PDE5A, PDE6B, PDGFC, PDLIM5, PDS5B, PDZRN3, PFDN4, PGR, PHKA1, PHLDB1, PID1, PITRM1, PKD1L2, PKHD1L1, PLA2G4C, PLB1, PLEKHA5, PLEKHG5, PLEKHG6, PLEKHM1, PNN, PNO1, POLI, POLR2A, POLRMT, POU5F1, PPFIA2, PPIL4, PPM1L, PPP1R21, PRDM6, PRDM7, PREX2, PRKRIP1, PROC, PRPF19, PSAP, PSMD3, PSPH, PTCHD3, PTEN, PTGES3L, PTGS1, PTPN4, PTPRM, PTPRT, PUM3, PVR, PWP2, RAB21, RAC2, RAD17, RAD21, RAF1, RAI1, RALGAPA1, RAP1A, RAPGEF4, RAPGEF5, RASA1, RASSF10, RBFOX1, RBFOX3, RBM43, RBM6, RC3H2, RCOR1, RDX, RECQL5, REEP5, RELL1, REXO5, RFX1, RFXANK, RGS11, RHO, RHOT2, RIC1, RIT1, RNF207, RO60, RORC, RPL26L1, RPL4, RPL41, RPS12, RPS6KA5, RPTOR, RRBP1, RSPH14, RTKN2, RWDD4, SAC3D1, SAFB, SANBR, SCAMP5, SCD5, SCFD1, SCN4A, SDK2, SEC22C, SEC24D, SEC63, SELENON, SEPTIN6, SEPTIN7, SERF1B, SERINC2, SERPINE1, SETD2, SEZ6L, SFRP1, SGCG, SGSH, SHC2, SHC3, SHOC1, SLC11A2, SLC13A2, SLC13A3, SLC24A1, SLC25A25, SLC25A30, SLC29A4, SLC2A14, SLC36A4, SLC44A2, SLC5A11, SLC6A7, SLC8A2, SLCO4A1, SMAD5, SMAP2, SMG7, SMPD1, SMPDL3B, SMURF1, SMURF2, SNAP91, SNRPC, SORBS2, SPATA31D4, SPECC1, SPTAN1, SRA1, SRSF10, SRSF7, SSBP4, SSC4D, SSH2, SSMEM1, SSR1, SSUH2, ST8SIA1, STK11IP, STRIP1, STX8, SULT1A1, SYNPO2, SYPL1, TAFA4, TALDO1, TARBP1, TASP1, TAX1BP1, TBC1D8B, TBP, TBX15, TCF12, TDP1, TDRD12, TENM1, TERF2IP, TEX14, TF, THOC6, THSD7B, THUMPD1, TICAM1, TIMM44, TINF2, TLE3, TLK1, TLN1, TMC2, TMEM121, TMEM132D, TMEM135, TMEM183A, TMEM184A, TMEM191C, TMEM63B, TMOD3, TMPRSS4, TMTC4, TNFAIP1, TNIK, TNN, TNNI1, TNRC6A, TOM1L1, TPK1, TPM1, TPMT, TPP1, TPTE2, TRAPPC8, TRIM14, TRIM48, TRIM64B, TRIO, TRPC1, TSC2, TSHR, TSLIG1, TSLIG3C, TSPAN15, TTBK1, TTC14, TTC39C, TTN, TTYH2, TUBGCP3, UBA6, UBE2A, UBE2D1, UBE2E3, UCHL3, UGDH, ULK2, ULK4, UNC5C, USF1, USH2A, USP11, USP39, VAV1, VAV2, VENTX, VIPAS39, VMAC, VPS13A, VPS13B, VPS35, VPS8, VPS9D1, VSTM1, VSX1, VSX2, WBP11, WDHD1, WDR37, XAGE3, XKR4, XPO7, YWHAE, ZAN, ZBTB40, ZC3HAV1, ZDHHC14, ZFAND4, ZFR2, ZIC2, ZMAT4, ZNF23, ZNF277, ZNF280C, ZNF383, ZNF410, ZNF493, ZNF516, ZNF529, ZNF559, ZNF618, ZNF676, ZNF717, ZNF737, ZNF74, ZNF746, ZNF766, ZNF780A, ZNF99, ZYX

Column: 41419_2023_5707_MOESM4_ESM.xlsx-genes_with_unique_InDel-F5-Thygro-r__CIC-1n_h-r__CIC-2n_h-r
Caption: were shared by one or both CIC derivatives and parental cells (Fig. 7A, Supporting **Table**)  supportting table
Genes (187): ACAT1, ACVR1, ADAMTS1, ADAP1, ADGRE1, AGMO, AICDA, AKR1E2, ALDH3B1, ALG9, ANKDD1A, ANKMY2, ANO1, API5, ARAP2, ARFGAP2, ARL13B, ASGR1, ATP10D, ATP2B3, AZU1, BCAR3, BPTF, BRD7, BRSK2, BSCL2, C14orf180, C6orf89, CAPN1, CATSPERT, CBS, CCDC15, CCL20, CDCP2, CENPN, CFAP74, CFHR3, CHIT1, CLEC1A, CLPS, COL16A1, COL18A1, COL5A1, COPS6, COX11, COX6B1, CREB3L1, CRYM, DAPK1, DLEC1, DLG4, DNTTIP2, DOCK1, DRC12, DSC1, DSTYK, DYNC2LI1, EDAR, EEF2, EIF2AK4, ELF2, ERICH6B, FAM177A1, FBN1, FBXW10B, FRMD4A, FSIP2, FTSJ3, FXYD3, GLOD4, GLRX5, GNB3, GOLGA6L2, GOLGA8S, GPD2, GSR, GUSB, HAUS6, HLA-A, HSPA8, IMPG1, ISCU, ITPKB, JMY, KCNG4, KDM2B, KIF13A, KIF19, KLHL3, KRTAP17-1, LAP3, LGI1, LRRC14B, LURAP1L, MAGEF1, MAP7, MEFV, MMUT, MPRIP, MRPL13, MT1X, MUC16, MYBPC1, MYH7B, MYO1F, MYO7A, NAALAD2, NAGPA, NBPF20, NCAM1, NCKAP5L, NFIC, NOSTRIN, NR2E1, NRP2, PABPC3, PDLIM5, PFDN4, PITRM1, PKHD1L1, POLRMT, POU5F1, PPP1R21, PROC, PRPF19, PSAP, PSMD3, PTCHD3, PTGES3L, PTPRM, PUM3, PVR, RASSF10, RELL1, RFXANK, RO60, RPL26L1, RWDD4, SCFD1, SCN4A, SELENON, SERINC2, SEZ6L, SFRP1, SHC3, SLC13A2, SLC24A1, SLC29A4, SLC5A11, SLC8A2, SMAD5, SMAP2, SPATA31D4, SSH2, SSR1, ST8SIA1, SYNPO2, TALDO1, TAX1BP1, TBC1D3, TENM1, TERF2IP, THOC6, THSD7B, TICAM1, TLE3, TMPRSS4, TNFAIP1, TNN, TPK1, TRIM14, TRIO, TTYH2, TUBGCP3, UBA6, UBE2D1, ULK4, UNC5C, USF1, VMAC, VPS9D1, XKR4, XPO7, ZIC2, ZMAT4, ZNF618, ZYX

Column: 41419_2023_5707_MOESM4_ESM.xlsx-genes_with_unique_InDel-F5-Thygro-r__CIC-2n_h-r
Caption: were shared by one or both CIC derivatives and parental cells (Fig. 7A, Supporting **Table**)  supportting table
Genes (137): AAK1, ABCB6, ABLIM1, ACSL6, ADAM10, ADAM32, ADK, AHDC1, ANK3, ANKRD36B, ANKRD36C, ANXA10, AP5Z1, ARHGAP25, ASGR1, ASPM, ATAD3C, ATG16L1, BCL2L11, BRD8, C10orf95, C19orf53, CACNA2D3, CALR, CAPN12, CASD1, CCDC73, CCSER1, CD163L1, CDC25B, CDX2, CETP, CFAP36, CLPS, COL24A1, CRELD1, CRTC1, CYP2W1, CYP4F2, DCHS2, DIO2, DYNC1H1, EIF2S1, ERCC2, ERICH3, FAM110A, GLIPR2, GNAL, GNG2, GNS, GSTCD, HAGHL, HDAC4, HMCN2, HOOK3, HSPA8, IFI30, IFNAR2, IL23R, KIAA1217, KIR2DL4, KRTAP5-5, LGI1, LRP1, LRRC40, LZTR1, MACROH2A2, MAP1B, MBP, MECP2, MED13L, MPRIP, MROH8, MTAP, MYH7B, MYO7A, NAB1, NDUFB1, NTNG1, NUP188, NUTM2D, ODAM, P4HA3, PA2G4, PDE6B, PDS5B, PHLDB1, PIP4K2B, PLEKHA5, PLEKHG6, PNN, PNO1, PPM1L, PRDM6, PTGS1, PWP2, RAC2, RAPGEF4, RBFOX3, RBM43, RGS11, RHO, RIC1, RNF207, RPL41, RPTOR, RRBP1, SDHD, SETD2, SGSH, SLC11A2, SLC2A14, SLC44A2, SMURF1, SMURF2, SPTAN1, STRIP1, STX8, TBP, TLN1, TMEM135, TMEM63B, TNNI1, TSHR, TSLIG3C, TSPAN15, TTBK1, UBE2E3, USP39, WDR37, XAGE3, ZC3HAV1, ZDHHC14, ZFAND4, ZNF410, ZNF737, ZNF74

Column: 41419_2023_5707_MOESM4_ESM.xlsx-genes_with_unique_InDel-F5-Thygro-r__CIC-1n_h-r
Caption: were shared by one or both CIC derivatives and parental cells (Fig. 7A, Supporting **Table**)  supportting table
Genes (109): ABCF2, ACACB, AOC1, AP2A2, ARHGEF17, ASAP1, ASB13, B4GALNT4, BLOC1S6, BOLL, BRD2, BRD8, C2CD3, CASP8, CFAP298, CHAF1B, CHD5, CLCNKB, CLEC16A, COL5A1, CSAD, CTDSP2, CXCR5, DPP6, EEA1, EIF3L, EMC2, EPHB6, EYS, FAM149A, FAM86B1, FHAD1, FN1, FSIP2, GIGYF2, GLMN, GPC3, GPR107, HAUS8, HBS1L, HLA-DRB1, HOOK3, HSD17B11, INAFM1, INTU, IPO11, KAZN, KDM4B, KIF1B, KLHL2, LDHA, LILRB4, LMNB1, MAD2L1BP, MCIDAS, MCTP1, METTL27, MMP20, MSRB3, MUC4, MYO18B, NADSYN1, NCKAP5, NDUFS7, NDUFS8, NF1, NTM, NUP54, NUP93, ODF2L, PCK2, PFDN4, PHKA1, PID1, PRDM7, PREX2, RAD21, RALGAPA1, RASA1, RBFOX1, RPS6KA5, SAFB, SEC24D, SEPTIN6, SERINC2, SERPINB6, SHC2, SLC25A25, SLC25A30, SORBS2, TAFA4, TAP2, TBC1D8B, TCF12, TDP1, TF, THSD1, TMEM121, TMPRSS4, TNIK, TPM1, UBE2A, UGDH, ULK2, VAV2, ZFR2, ZNF493, ZNF559, ZNF780A

Column: 41419_2023_5707_MOESM4_ESM.xlsx-genes_with_unique_InDel-F5-Pneo-r__CIC-1n_h-r__CIC-2n_h-r
Caption: were shared by one or both CIC derivatives and parental cells (Fig. 7A, Supporting **Table**)  supportting table
Genes (168): A1BG, ABCD2, ACP1, ACSS2, ACTN1, ADAMTS17, ADK, AHCTF1, ANKLE1, ANKRD36C, ANO10, AP5Z1, ARHGAP8, ARHGEF28, ATP2A3, ATP7A, ATXN7L1, AURKC, BCR, BMP8A, BORCS5, C12orf57, C20orf96, CALCR, CAPZB, CECR2, CERKL, CHP1, CNOT10, COL11A1, COP1, CRELD2, CRIM1, CTDSP1, CTPS2, CYTIP, DAW1, DAXX, DCAF1, DDX1, DMXL1, DNAH5, DNAJC4, DPP6, DUOX1, DYNC1LI1, EIF4G2, ELL2, ENKUR, FANCA, FARSA, FBN3, FLT3LG, FOXP1, FPGS, FRG1, FRK, FRYL, GALNTL6, GARIN1A, GLIS3, GOLGA8G, GPRIN2, GRHL1, GRIN2C, GRIN2D, HDAC10, HLA-DRB5, HNF1B, HSP90AA1, IRF5, ITSN1, ITSN2, KASH5, KCNH3, KCNMA1, KCNQ2, KCP, KDM5B, KIAA0040, KIRREL2, LDB3, LGALS3, LIG1, LITAF, LSR, LSS, MACF1, MCPH1, MROH5, MUC6, MYO18B, MYO1H, MYOM2, NAB1, NAP1L1, NCOR2, NIPAL3, NME9, NUP58, OBP2B, OFD1, OIT3, OR2D2, OR4X1, OR51F1, OR52M1, OR8U1, PALM2AKAP2, PARP12, PARP4, PCDHGA10, PCSK5, PDE5A, PDLIM5, PDZRN3, PGR, PKD1L2, PLEKHG5, POLI, PPIL4, PRKRIP1, PRORP, PTPRT, RAD17, RAI1, RAP1A, RAPGEF5, RBM6, RC3H2, RCOR1, RECQL5, RHOT2, RIT1, RPL4, SANBR, SCAMP5, SCD5, SLC13A3, SLC6A7, SLCO4A1, SMG7, SMPD1, SNRPC, SRSF10, SRSF7, TASP1, TIMM44, TMEM132D, TMEM183A, TMTC4, TOM1L1, TPTE2, TRIM64B, USP11, VAV1, VENTX, VPS13A, VPS13B, VPS35, ZAN, ZBTB40, ZNF383, ZNF516, ZNF529, ZNF717, ZNF746, ZNF766

Column: 41419_2023_5707_MOESM4_ESM.xlsx-genes_with_unique_InDel-F5-Pneo-r__CIC-1n_h-r
Caption: were shared by one or both CIC derivatives and parental cells (Fig. 7A, Supporting **Table**)  supportting table
Genes (112): ACTN3, ADAR, ALDH5A1, ANKRD17, ANKRD36, ANKRD36C, ANXA10, AP5Z1, APTX, ARHGAP6, ARL14EP, ART5, ATOSA, B3GLCT, BAZ2A, BDKRB2, BMP15, BRCC3, BUB1, C3orf38, CCNE1, CEP104, CLCNKB, CNRIP1, COG7, CXCR5, DENND4C, DTNB, DTNBP1, EEF1A2, EP300, EPO, ESAM, F13A1, FAM221A, FBXL6, FRG1, FRYL, GADL1, GATC, GLYR1, GNG7, HHLA1, HOMER2, HTATIP2, IKZF4, INTS9, ITGAX, KANK3, KCNU1, KIF16B, KRABD4, LMO4, LY6G5C, LYRM4, MAP3K4, MAST4, MAU2, MCOLN2, MFSD12, MICAL1, MKNK2, MRGPRX3, MRPL42, MUC12, MUC3A, MUC4, MXRA5, MYH3, MYO15B, NAE1, NEFH, NRTN, OGA, OPN1SW, OR52D1, PCLO, PDGFC, PSMD3, PTEN, PTPN4, RAB21, REEP5, RFX1, RSPH14, SAC3D1, SDK2, SEPTIN7, SHOC1, SLC36A4, SMPDL3B, SNAP91, SPECC1, SRA1, SSBP4, STK11IP, SYPL1, TARBP1, THUMPD1, TMC2, TMEM184A, TNRC6A, TPMT, TRPC1, TSC2, TSLIG1, VSTM1, WBP11, WDHD1, ZNF529, ZNF676, ZNF99

Column: 41419_2023_5707_MOESM4_ESM.xlsx-genes_with_unique_InDel-F5-Pneo-r__CIC-2n_h-r
Caption: were shared by one or both CIC derivatives and parental cells (Fig. 7A, Supporting **Table**)  supportting table
Genes (109): ADAM2, ADGRE2, AKAP8L, ANGEL2, ANKRD36C, ARL5A, ATG2B, BRAF, C1QBP, CD52, CDC20B, CELF4, CFAP221, COX7A2, DAGLB, DCDC1, DDHD1, DGLUCY, DNAAF5, DNM3, DPYD, DSP, EPSTI1, EXOC3L2, EYS, FAM9B, FLT1, FN1, FRG1, G3BP1, GATA1, GOLIM4, GRAMD2B, GRIP2, GTF2A1, HSPBP1, INSIG2, JAKMIP3, KDM4C, KIR2DL3, KLF7, KYAT1, LBR, LGALS9B, LRCOL1, LRRFIP2, LZTS2, MAN2A2, MAP7, MED14, MN1, MSH3, MTCL2, MTFMT, MTHFSD, MUC4, MYOM2, NCKAP5, NPIPB6, ODF1, PADI6, PCDH11X, PCDH17, PLA2G4C, PLB1, PLEKHM1, POLR2A, POM121C, PPFIA2, PSPH, RAF1, RDX, RORC, RPS12, RPS6KA5, RTKN2, SEC22C, SEC63, SERF1B, SERPINE1, SGCG, SSC4D, SSMEM1, SSUH2, SULT1A1, TBX15, TDRD12, TEX14, TINF2, TLK1, TMEM132D, TMEM191C, TMOD3, TPP1, TRAPPC8, TRIM48, TTC14, TTC39C, TTN, UCHL3, USH2A, VIPAS39, VPS8, VSX1, VSX2, YWHAE, ZNF23, ZNF277, ZNF280C

Column: 41419_2023_5707_MOESM4_ESM.xlsx-genes_with_unique_SNP-F5-Thygro-r__CIC-1n_h-r__CIC-2n_h-r
Caption: were shared by one or both CIC derivatives and parental cells (Fig. 7A, Supporting **Table**)  supportting table
Genes (1205): AACS, AADACL3, AARS2, ABCA4, ABCA7, ABCB1, ABCC10, ABCC12, ABCG1, ABHD12, ABO, ABR, ABTB1, ACAD11, ACAP1, ACAP3, ACHE, ACOX3, ACP1, ACTN2, ACVR1, ADAM22, ADAM32, ADAMTS1, ADAMTS8, ADAMTSL4, ADARB2, ADCY3, ADCY4, ADCY5, ADCY6, ADCY7, ADGRD2, ADIG, AFMID, AGBL2, AGMAT, AGPAT4, AGRN, AHCYL2, AHDC1, AHNAK2, AHRR, AIFM3, AIRE, AKNA, ALDH1A3, ALG1, ALK, ALOX5AP, ALPL, ALPP, ALX4, AMBP, AMOTL1, ANAPC5, ANAPC7, ANGPT4, ANHX, ANKK1, ANKLE1, ANKLE2, ANKRD13B, ANKRD35, ANKRD36C, ANKRD65, ANO1, ANO2, ANO8, ANP32B, ANPEP, ANTKMT, ANXA4, AOC1, AP1B1, AP1G1, AP1M2, AP2A1, AP3D1, AP5B1, AP5Z1, APC2, APLP2, APOA5, APRT, AQP2, AQP7, ARC, ARFGAP2, ARHGAP22, ARHGAP27, ARHGEF1, ARHGEF11, ARHGEF16, ARHGEF19, ARHGEF33, ARRB1, ARSD, ARSG, ARVCF, ASB2, ASPRV1, ASS1, ASTL, ATAD3B, ATAD3C, ATCAY, ATF6B, ATOSB, ATP10A, ATP6V0E2, ATP6V1B1, ATP6V1F, AXIN1, AXIN2, B3GAT1, B3GNT6, BAHD1, BBS2, BCAN, BCAS1, BCL10, BICDL1, BICRA, BIN1, BIN3, BLTP3A, BLTP3B, BMERB1, BMP3, BMPER, BPHL, BPIFB1, BPIFB4, BRAT1, BTBD16, C10orf67, C1QC, C1QTNF12, C1QTNF6, C1orf167, C1orf174, C20orf96, C21orf58, C2orf69, C3, C5AR1, C6orf132, C8A, CACNA1A, CACNA1C, CACNA1D, CACNA1G, CACNA1H, CACNA1I, CACNA2D4, CAMK1D, CAPN9, CARD11, CARD9, CASS4, CBLN3, CBR3, CBX6, CCDC124, CCDC150, CCDC177, CCDC22, CCDC57, CCDC73, CCDC74B, CCDC85B, CCDC92, CCHCR1, CCL14, CCL3, CCL4, CCN2, CCND1, CCZ1, CD300E, CD5, CD8A, CDC42BPG, CDCA7L, CDH22, CDHR5, CDK15, CDKN1A, CDKN2A, CDSN, CDT1, CELF3, CELSR1, CEP170B, CEP95, CFAP43, CFAP45, CFAP46, CFAP57, CFAP65, CFAP74, CFB, CGB2, CHCHD10, CHD5, CHERP, CHRAC1, CHRNA10, CHRNA4, CIBAR2, CLIC3, CLIC6, CLPSL1, CNGB1, COL11A2, COL17A1, COL18A1, COL1A1, COL20A1, COL22A1, COL23A1, COL26A1, COL27A1, COL2A1, COL4A1, COL4A2, COL4A4, COL5A1, COL6A1, COL6A2, COL8A2, COL9A2, CORO1B, CORO2A, CORO6, COX11, CPA1, CPEB2, CPNE2, CPNE5, CPNE7, CRACR2A, CREB3L1, CREB3L2, CREBBP, CRHR2, CRK, CSF2RB, CSF3, CSPG4, CTSD, CTSF, CUEDC1, CUL4A, CUL7, CXCL1, CXCR5, CYB5R2, CYFIP1, CYP21A2, CYP26B1, CYP4A22, CYSRT1, DAAM2, DACT2, DAGLA, DAO, DCAF7, DCC, DCPS, DCTD, DDOST, DDR1, DDX19B, DDX51, DDX55, DEAF1, DECR2, DENND1C, DENND3, DFFB, DGKK, DGKQ, DHCR7, DHRS3, DHX16, DHX38, DHX57, DIP2C, DIPK1B, DISP1, DISP2, DLK2, DLL1, DMWD, DNAH10, DNAH9, DNAI2, DNAJC8, DNHD1, DOCK6, DOK7, DPH1, DRAXIN, DRC2, DRC4, DRC8, DRD3, DSCAM, DSCAML1, DST, DTNBP1, DUOX1, DUOX2, DYSF, EBF2, ECHDC2, ECM1, EDA, EEF2, EFCAB11, EFR3B, EGLN1, EHF, ELAC2, EMB, EMC2, EML4, ENDOG, ENTPD2, ENTR1, EP400, EPB41L4A, EPCIP, EPHA10, EPHA2, EPHA5, EPHB2, EPM2A, ERAP1, ERCC2, ERCC3, ERICH1, ERICH2, ERN1, ESPL1, ESYT3, ETFA, ETS2, EVC, EVPL, EVX1, EXD3, EXOSC10, EZH1, FAAH, FAAH2, FAAP20, FABP6, FAM110A, FAM131C, FAM234A, FAM53A, FANCE, FANK1, FBN2, FBN3, FBP2, FBXL18, FBXO16, FBXO33, FCGBP, FCSK, FDXR, FER, FERMT1, FEZ2, FGFBP2, FHDC1, FKBP10, FKBPL, FLG, FLNC, FLRT1, FLYWCH1, FMO2, FNDC1, FNDC3B, FOLH1, FOSL1, FOXM1, FOXRED1, FREM3, FRMD1, FRMD4A, FRS3, FSCB, FSIP2, FTCD, FTO, FUBP1, FXYD3, FYCO1, GAA, GABRG3, GAL3ST3, GALNS, GALR3, GAMT, GARIN4, GBGT1, GCGR, GDF7, GEMIN2, GGA3, GGN, GGTA1, GH2, GHRH, GLB1L3, GLE1, GLI3, GLI4, GLIPR1L2, GLOD5, GLP1R, GLTPD2, GLYR1, GMCL1, GMEB2, GNAL, GNG2, GNMT, GOLGA6A, GOLGA6L2, GOLT1A, GP6, GPANK1, GPR108, GPR12, GPR161, GPR20, GPR45, GRAMD4, GREB1, GRID2IP, GRIK4, GRIP2, GRK2, GRM4, GSE1, GUK1, H3-4, H4C11, H4C3, H6PD, HACD1, HACL2, HCFC1, HDAC5, HDAC7, HDAC9, HEATR6, HEATR9, HELZ2, HES5, HES6, HEXA, HEXD, HIBCH, HID1, HIVEP1, HIVEP3, HJURP, HLA-A, HLA-B, HLA-C, HLA-DQA1, HLA-DQB1, HLA-DRB1, HLA-DRB5, HLA-G, HMGXB3, HNRNPCL1, HNRNPDL, HOOK2, HOXA7, HOXB2, HSPB7, HSPG2, HYAL2, HYDIN, HYOU1, IBA57, IER3, IFFO2, IFT122, IGFBP7, IGSF3, IGSF9, IL22RA1, IL24, IL25, ING1, INPP5D, INPPL1, INSYN1, IRS2, IRX1, IRX6, ISCU, ISM2, ISOC2, ITGA11, ITGA2B, ITGA3, ITGB4, ITGB6, ITIH5, ITPR3, IVL, JAG2, JOSD2, JUP, KALRN, KANK1, KANK4, KAZN, KCNA4, KCNH1, KCNH2, KCNH6, KCNJ12, KCNMB2, KCNS1, KHSRP, KIAA1217, KIF17, KIF18B, KIF19, KIF1A, KIF22, KIF26A, KIF2B, KIFAP3, KIR2DS4, KIRREL3, KISS1, KL, KLC2, KLC4, KLHL29, KLHL32, KLK10, KLK14, KNDC1, KRT12, KRT14, KRT16, KRT27, KRT32, KRT33A, KRT35, KRT6A, KRT6C, KRT80, KRTAP1-1, KRTAP1-4, KRTAP12-4, KRTAP4-12, KRTAP9-1, L1TD1, LAMA2, LAMA5, LAMB3, LAMB4, LATS1, LCN12, LCN8, LCNL1, LGI2, LHX3, LIG1, LILRA6, LILRB1, LILRB4, LILRB5, LINGO1, LLGL1, LMAN2L, LMNA, LMO1, LPA, LPIN3, LRGUK, LRRC47, LRRC56, LRRC61, LRRFIP1, LRTOMT, LSP1, LTBP2, LTF, LTO1, LURAP1L, LUZP2, LY6K, LYNX1, LZTS1, MAB21L4, MACROH2A2, MADD, MAEA, MAGEC3, MAP2K3, MAP3K7, MAP4, MAP4K4, MARCHF10, MARCHF4, MARK2, MARS2, MAST2, MAST3, MAVS, MBP, MCF2L, MCF2L2, MCM2, MCM3, MCM5, MCOLN2, MDFI, MEFV, MEGF6, MESP2, MICA, MICAL1, MICAL2, MIER2, MIIP, MMEL1, MMP11, MMP26, MN1, MNX1, MOGAT1, MOGAT2, MORC3, MPV17L2, MRC2, MREG, MROH5, MRPL27, MRPL38, MRPL9, MSH3, MTARC1, MTF2, MTFR1L, MTHFSD, MTOR, MTR, MTSS1, MUC12, MUC16, MUC2, MUC20, MUC3A, MUC4, MUC5AC, MUC5B, MUC6, MVD, MYL1, MYL12B, MYLK4, MYO15A, MYO15B, MYO18A, MYO1B, MYO1C, MYO1E, MYO1F, MYO7A, MYO7B, MYOM2, MYOM3, MYPOP, MYRF, NAALADL1, NACC2, NANOG, NAPRT, NAV1, NBPF1, NBPF10, NCEH1, NCOR2, NDFIP2, NDST2, NDUFV2, NECAB2, NECTIN1, NECTIN3, NEDD9, NELL1, NFASC, NFATC1, NFKB1, NFKB2, NFKBIA, NFKBID, NHSL3, NID2, NINJ2, NIPAL3, NLRC5, NLRP7, NOA1, NOL4L, NOMO1, NOS2, NOSTRIN, NOTCH3, NOTCH4, NOXA1, NPEPL1, NPFFR1, NPHP4, NPLOC4, NRP2, NRTN, NSFL1C, NSUN2, NT5DC4, NTPCR, NTRK1, NUMBL, NUP188, NUP98, NXN, OAF, OAS3, OBSCN, OBSL1, OC90, OLFML2A, OPN5, OR10V1, OR4N4, OR52B6, OR52I2, OR5F1, OR8U1, OSBPL10, OSBPL7, OTUD1, OXA1L, P2RY6, P3H3, P4HB, PABPC3, PADI2, PALD1, PAMR1, PANK4, PARP1, PARP10, PARVB, PASK, PCBP3, PCDH15, PCDHA3, PCDHB14, PCDHGA8, PCNT, PCNX2, PCNX3, PCSK5, PDAP1, PDE4DIP, PDLIM7, PDZRN4, PEX6, PFKFB2, PFKL, PFKP, PGLYRP1, PGLYRP2, PGM1, PHF12, PHF2, PIAS4, PIDD1, PIEZO1, PIF1, PIGL, PIK3CD, PIK3IP1, PIK3R3, PINX1, PIP4K2C, PITPNM1, PITPNM2, PITRM1, PKNOX2, PLA2G4B, PLA2G4D, PLA2G4E, PLA2G4F, PLCD1, PLEC, PLEK, PLEKHA6, PLEKHG4B, PLEKHG5, PLEKHH1, PLEKHM1, PLEKHM2, PLEKHN1, PLOD1, PLXNB3, PLXND1, PMS2, PNCK, PNPLA6, PNPO, PODXL, POLDIP2, POLG, POLR2C, POLRMT, POMT2, PPARD, PPFIA3, PPFIBP2, PPIP5K2, PPL, PPOX, PPP1R3G, PPP2R3B, PRAMEF4, PRDM10, PRDM15, PRDM16, PRDX5, PRICKLE3, PRIM2, PRIMA1, PRKAG3, PRKCD, PRKCZ, PRMT7, PRR12, PRR18, PRR27, PRR5L, PRRC2A, PRRC2B, PRUNE2, PSMB4, PSMB8, PSMG4, PSORS1C1, PTGES2, PTGIR, PTP4A3, PTPN5, PTPRJ, PUDP, PUF60, PXDN, PYCR3, PYGM, PYROXD2, QRICH2, QSOX1, QSOX2, RAB11FIP4, RAB3GAP1, RABEP1, RABEP2, RADIL, RAPSN, RASGRP2, RASGRP4, RASSF4, RAX2, RBM19, RECQL5, RELT, RETREG2, RGMA, RGPD3, RGS11, RGS9, RIN1, RINL, RIPPLY2, RNF144B, RNF157, RNF169, RNH1, ROBO3, ROBO4, ROS1, RPA1, RPF2, RPL12, RPL37, RPL7L1, RPS27, RPS6KA2, RPTOR, RPUSD1, RRBP1, RREB1, RRP8, RSPH4A, RTEL1, RTN4IP1, RTP1, RUFY4, RXRA, RYR1, SACK1E, SAMD3, SAMD7, SART1, SBK2, SCARB1, SCNN1D, SCYL1, SDF2, SDF4, SDSL, SEMA4D, SEMA6C, SEMA7A, SEPTIN9, SERPINA2, SERPINH1, SESN1, SETD5, SF3A2, SF3A3, SF3B2, SFRP2, SFXN2, SFXN5, SGSH, SGSM2, SH2D5, SH3BP4, SHANK2, SHROOM2, SIDT2, SIGLEC10, SIGLEC15, SIK3, SIRAL2, SIRT6, SIVA1, SKIC2, SLC13A2, SLC16A5, SLC22A1, SLC22A23, SLC24A4, SLC25A45, SLC25A47, SLC29A4, SLC2A8, SLC34A3, SLC35B3, SLC35C1, SLC37A1, SLC38A7, SLC38A8, SLC44A4, SLC49A3, SLC4A2, SLC51A, SLC60A1, SLC60A2, SLC66A1, SLC67A1, SLC6A13, SLC8B1, SLCO1B3, SMAD3, SMIM7, SMIM8, SMLR1, SMPD3, SMTNL1, SNED1, SNX29, SOWAHA, SOX7, SOX8, SPAG5, SPATA3, SPEG, SPEN, SPI1, SPIRE1, SPIRE2, SPNS2, SPON2, SPOUT1, SPRED1, SPTB, SPTBN4, SPTBN5, SRBD1, SRP19, SRRT, SSC5D, STAB2, STARD13, STAT5A, STAT5B, STAT6, STK11IP, STK25, STK40, STKLD1, STMN4, STXBP1, SULT1A1, SULT1A2, SULT4A1, SUPT5H, SUSD2, SVIL, SYN2, SYNE4, SYNJ2, SYT15, SZT2, TANC1, TAP1, TAPBP, TAS1R1, TAS2R5, TBC1D7, TBX10, TCF7L1, TCP11, TENM4, TENT5B, TFCP2L1, TFIP11, TG, TGFBRAP1, THBS2, TICAM1, TIE1, TINAG, TJP1, TK1, TKFC, TLE3, TLN2, TM4SF19, TM7SF2, TMBIM1, TMC6, TMC8, TMEM119, TMEM125, TMEM127, TMEM132E, TMEM138, TMEM151B, TMEM176A, TMEM178B, TMEM218, TMEM220, TMEM235, TMEM255B, TMEM51, TMEM63B, TMPRSS13, TMPRSS5, TNFAIP8, TNFRSF14, TNFRSF8, TNIP3, TNNT2, TNRC18, TNS1, TOR1AIP1, TOX4, TP73, TPO, TPSG1, TRAPPC11, TRAPPC12, TRAPPC8, TREH, TREML4, TRH, TRIM47, TRIM6-TRIM34, TRIM65, TRIM66, TRIM77, TRPM5, TRPS1, TRPV4, TRPV5, TSBP1, TSPAN18, TSPAN32, TSPAN5, TSSK3, TTC17, TTC22, TTLL4, TTYH2, TUBGCP3, TUBGCP5, TULP4, TUSC1, TXLNB, TXNRD2, TYW1, UBALD1, UBASH3A, UBE2J2, UBR4, UBXN11, UFSP1, UGT1A5, UGT3A2, UHRF1, ULBP1, UNC13D, UNC45A, UNC80, UNK, UPK3B, URB1, URB2, USF2, USH1C, USHBP1, USP33, USP50, USP6, UVRAG, VARS2, VAV1, VIL1, VPS26B, VWA3A, VWA5B1, VWCE, WAC, WARS1, WDFY4, WDR18, WDR33, WDR46, WDR62, WDR86, WLS, WNK2, WNK4, WNT5B, WNT9B, WT1, XRRA1, YARS1, ZAR1L, ZC3H12D, ZDHHC5, ZDHHC8, ZFHX3, ZFHX4, ZFP64, ZFR2, ZFYVE28, ZIC5, ZMIZ1, ZMYND12, ZNF205, ZNF212, ZNF467, ZNF517, ZNF578, ZNF593, ZNF683, ZNF684, ZNF687, ZNF696, ZNF775, ZNF79, ZNF93, ZRANB3, ZSCAN31
